Paper: PMC4262140
Source: Rummagene, which extracts columns of genes from supplementary tables. Genes are given as human symbols even where the study used another organism, and not in the table's order.

Column: v1.xml-Table_4-Gene
Genes (9): BDNF, CLU, COMT, CRHBP, GABRA2, HTR1A, HTR3B, SGIP1, UGDH
